Paper: PMC10916874
Source: Rummagene, which extracts columns of genes from supplementary tables. Genes are given as human symbols even where the study used another organism, and not in the table's order.

Column: mbc-35-ar33-s001.pdf-3-Candidate_Kinase
Genes (10): MST1, MAPK1, DYRK2, TBK1, PLK3, KDR, PRKCA, CLK2, ULK1, MKNK2
